Gene lists read by software from the paper's tables and supplementary files (Rummagene). Names were converted to human gene symbols, whatever the organism studied; row order is not kept.

Genes (5): C6, C4A, C2, C3, C5
Column: ol5c00715_si_001.pdf-24-Atom_3

Genes (11): C6, BBS9, C7, PLAC8, SUPT20H, C2, C12orf57, C4A, C5, C9, C3
Column: ol5c00715_si_001.pdf-27-Atom; ol5c00715_si_001.pdf-34-Atom; ol5c00715_si_001.pdf-39-Atom

Genes (12): C7, C6, C2, PLAC8, C12orf57, TBL1XR1, SUPT20H, C3, C9, C4A, C5, BBS9
Column: ol5c00715_si_001.pdf-27-Atom_2

Genes (10): C2, C7, C5, C4A, TBL1XR1, PLAC8, C12orf57, C9, SUPT20H, C6
Column: ol5c00715_si_001.pdf-39-Unnamed_2

Paper: PMC11976861
